Paper: PMC6827437
Source: Rummagene, which extracts columns of genes from supplementary tables. Genes are given as human symbols even where the study used another organism, and not in the table's order.

Column: cmar-11-9297.nxml--Unnamed_0
Caption: immunological and cytochemical markers on leukemic blasts according to BAL subtypes is summarized in **Table 4**  Expression Of Cytochemical And Immunological Markers In BALMyeloidCD13CD33CD64CD117LymphoidCD79aTdTB-lineageCD22T-lineagecCD3/CD3CD4CD7CD8HematopoieticCD34CD43CD58CD71
Genes (12): CD22, TFRC, CD4, KIT, CD8A, FCGR1A, CD33, ANPEP, CD34, CD7, CD58, SPN
